Gene lists read by software from the paper's tables and supplementary files (Rummagene). Names were converted to human gene symbols, whatever the organism studied; row order is not kept.

Genes (8): EGF LIF BDNF PIGF HGF VEGFD KITLG FGF2
Column: fmed-09-837332.nxml--Included_growth_factors
Caption: received five sessions of treatment at 2-week intervals for a total of 10 weeks. **Table 1**  Analysis of multiple cytokines secreted from hUC-MSCs-CMBDNFNGF betaEGFFGF-2HGFLIFPDGF-BBPIGFSCFVEGF-AVEGF-D

Paper: PMC9171013
